Paper: PMC7171929
Gene lists read by software from the paper's tables and supplementary files (Rummagene). Names were converted to human gene symbols, whatever the organism studied; row order is not kept.

Column: pyz073_suppl_supplementary_information.doc-1-Nearest
Caption: al., 2019; Grove et al., 2019; Stahl et al., 2019 and briefly summarized in **Supplementary Methods**  Click here for additional data file
Genes (18): TNS3, CPNE3, LTBP4, CDH9, CD46, SGCD, PIWIL1, EMC8, GFRA2, DMRTA2, ARNT2, DIPK1C, TMEM143, UBE2E3, EPHB1, NPRL3, FARP1, EMP3
